Paper: PMC11943474
Gene lists read by software from the paper's tables and supplementary files (Rummagene). Names were converted to human gene symbols, whatever the organism studied; row order is not kept.

Column: szae101_suppl_supplementary_tables_s1-s2_figures_s1-s5.pdf-17-SM22α
Genes (9): MYH11 MYOCD SMTN TGFB1 TGFB2 TGFB3 TGFBR1 TGFBR2 TGFBR3

Column: szae101_suppl_supplementary_tables_s1-s2_figures_s1-s5.pdf-18-Target_Antigen
Genes (10): ACTA2 AKT1 CNN1 GAPDH MYH11 SMAD2 SMAD3 SMTN TGFB2 TGFBR3
